Paper: PMC5746054
Gene lists read by software from the paper's tables and supplementary files (Rummagene). Names were converted to human gene symbols, whatever the organism studied; row order is not kept.

Column: v1.xml-Table_3-Gene_s
Genes (5): ANXA10, ATP6V0A4, HEG1, HOXA11, RAF1
